Paper: PMC9290590
Gene lists read by software from the paper's tables and supplementary files (Rummagene). Names were converted to human gene symbols, whatever the organism studied; row order is not kept.

Column: GTC-26-641.nxml--Interactor
Caption: The two NDN subfamily members necdin and NSMCE**3**  Protein binding properties of necdin and NSMCE3E2F1p75NTRPIAS1Cbx4NSMCE2NSMCE1NSMCE4aNSMCE4bEID1EID2EID2b
Genes (7): NSMCE2, E2F1, NSMCE1, PIAS1, EID1, NGFR, EID2
